Paper: PMC12699991
Source: Rummagene, which extracts columns of genes from supplementary tables. Genes are given as human symbols even where the study used another organism, and not in the table's order.

Column: vbaf267.nxml-Table_3-Gene
Genes (5): CRHR2 HTR1A HTR2A HTR2C PLCD4
